Source: Rummagene, which extracts columns of genes from supplementary tables. Genes are given as human symbols even where the study used another organism, and not in the table's order.

Genes (1831): ZMYND10 CORIN DNAJA4 KLHL27 STX1B LCORL RAB2B USP47 NGLY1 IFNAR2 MPZL1 FKBP14 ECHDC1 TAF11 CNTLN DENND1A SGSH FSCN3 ARMC9 TMED4 CDR2L PURG NMRAL1 SAXO6 SCP2 TCF12 MPP3 NELFCD PIGC EPM2AIP1 IKZF4 RNF11 FOXA2 USP30 PCDHB2 TRAF3 FKTN ORMDL1 DAGLB TSHZ1 PTP4A1 TENM2 MED12 STARD7 NUTF2 MAP3K11 FBXL17 TAL2 TTC8 PCDH17 WHRN CEP350 SFRP1 NICN1 BEND6 INPP5F KCNQ2 TSG101 ADGRG6 COL4A2 VAMP4 RBBP8 PRNP PAK1IP1 ATG4A GPLD1 DOCK4 MAP2K5 KIRREL3 HSBP1 LHFPL6 SPOCK3 UNC50 SVBP TBC1D5 KLC2 SCN8A GABARAP YIPF1 NUDCD2 GLRA1 FEZF2 EPHA7 PIH1D2 TOX3 TSPYL4 STX18 ZIK1 ADGRL2 CACNA2D3 EDIL3 MAGED2 NAP1L4 KATNAL2 IKZF2 RGS8 DENND2A ARNT2 HMG20A ARL3 SLC39A6 PRDM6 NECTIN3 MGAT1 ADGRB3 LANCL1 GOLGA1 COX7A2L PRDX2 TMEM164 SNX32 OBI1 ZFP90 PDE10A TMEM33 CX3CL1 ABHD13 SH2B2 EIF4E1B EPB41 ZBTB4 CYB561D1 PRKAR1A NAXD VAMP5 SCRN2 GATC ILDR2 MAPK11 PTER TDRD3 MTTP CCNJL SERF1A NLK HOOK3 ROBO2 MAGEE1 SLC38A9 TSC1 PJA1 MTPN CPNE2 USP29 FOXD1 MECP2 CNTNAP2 NAT2 CALCRL IFT57 PDCL SMPD1 BCL7C HS3ST3A1 FARP2 MORN4 RBBP9 ZFAND5 DGCR6 CDC25C YJEFN3 GPS2 UBLCP1 SBSN TSPAN3 OVGP1 NPC2 TPBG NSMCE2 CREG1 ZFAND6 NONO N4BP2 SSH2 SHISA4 TDRD7 ARSK SPG11 PDIK1L LRRC56 FZD3 CPQ CNIH1 SENP8 BLOC1S5 EDNRA ZC3HAV1L IGF1R OSBPL5 ORAI2 APH1B CHD2 ATP1A2 DHDDS MSL3 CHST11 ISM1 MCOLN3 SDC1 RAB8B AHCYL1 CFAP184 SCG5 CACNA1C HS2ST1 BMP6 MAML3 E2F6 STAMBP SPATA6 PHC2 RFC3 WWTR1 CCL25 NDEL1 SMARCC2 MLLT1 ETFDH FUNDC1 PLXNA3 FBXO10 LATS2 MRGPRE WASHC3 EMX2 ARVCF IER3IP1 LYRM2 SLC25A22 ATP5PD MARK1 ARFRP1 SLC30A7 THRB SNRNP35 PLOD2 CADM4 PLEKHA6 BAP1 PGRMC1 UNC13B SAV1 GRAMD4 GNAS ADCY6 PAPSS1 TRIM68 MSL1 CHRNA4 PIK3R5 RGS12 MAPRE1 GLT8D1 SLC26A11 GZF1 DCTN4 INTS6L TMEM53 GYG1 FGF12 OPHN1 FYN LY6H PAX7 TMEM123 ARMCX2 COASY LAMP2 UHRF2 WNT8B DIXDC1 GNB4 STARD6 MIS12 CFAP36 GUF1 POLE3 YIPF6 PEX5L DOCK7 NEFL TK2 NRARP NAGA ENTPD5 CCDC150 SPA17 ALDH3A2 PLEKHO1 PREX1 CDC123 PKIA CASD1 CNIH3 TIRAP GAL3ST4 TCN2 PHF20L1 FRAS1 NEK9 MID2 MMP16 INSL6 RBM39 RNF43 AVL9 SOBP MFHAS1 GPRC5B ITGB3BP HACD3 LHFPL1 NOVA2 VAPB SELENOM AGBL3 ABHD8 FLRT1 CRK HMGA2 RETREG2 RGMA ANKHD1 SPARC RTL4 RCN2 ZWINT SLC22A17 GLG1 MPDZ SNAP25 IRX1 AP3M2 ZFHX4 FBXO3 SHF SARAF RWDD4 PPT1 TMEM80 FAM171A2 PLP1 CLIC1 CYTH1 MXRA7 MUC1 TMEM117 TMEM9 NR4A2 BNIP3L NPHP4 SIRPA KIF3C MAPRE3 NPHP1 HNRNPA1 ZXDB YKT6 CLCC1 GDPD1 ITPRIP RILPL2 FGFR1OP2 ROMO1 FAM131A GCKR NR2F1 MOSPD1 PHPT1 TNKS KLHL29 CXXC4 INSIG2 COPS9 SERINC3 PLAGL2 EDNRB DYNC2H1 PELI1 NCK2 AGO1 DPYSL4 UGDH DNAJC10 CCND1 GRIK4 DNAJB4 IFT80 RTN3 PDCD4 RDH5 CHCHD1 TMEM43 HIGD1A POLN HHAT CDH6 FBXW8 GGH KLHL32 THAP3 CLSTN2 DECR1 LRP4 JAK2 ANAPC4 RPL15 SH3GLB1 PCMTD2 SLIT2 PCDH19 LIN7C NLGN2 PLXNA2 CASKIN1 ZBTB39 HOMER2 FSTL1 PRKD3 AP1M1 ELAVL1 CSNK1D AMER2 SPEG SUSD4 SLC44A5 SH3RF1 LRRC8B CFLAR SERP2 TANK SYNE2 RO60 PGM2L1 TUT4 ASIC2 LMBRD1 FAM107B H2AZ2 TBC1D16 APP OXT FAT4 SLC2A4 TMUB1 CBLN1 DBNDD1 EXOC3 IFT25 GAMT ADGRL3 IGF2R SLC25A46 IPO9 SNX4 G6PC3 RABEP1 TPPP SLC4A9 MGST1 FAM120B CARTPT HP1BP3 RAB43 CERS6 SNX25 CERCAM BMP7 H2AC6 ELP4 KCNAB2 STX17 MSRB3 NEDD1 SS18L1 PACC1 RLN1 PARD3B TGFB1I1 VAMP3 MED31 FAT3 MRPS21 PHOX2B MMGT1 CNOT7 LIX1L GPC2 BTAF1 TBCCD1 RAP1A SSBP2 CDC7 KCNH2 SENP7 PTN SSH1 GOLGA7 IL1RAP RAB6B LRRC49 FEZ2 GALNT16 VIT WNT5B RTKN FOXC1 SLC35B2 PARP11 HEPH SNRPD1 ATG7 GNS COL27A1 DNAI4 ACP2 AMOTL1 FAM20B NBEA RNF121 FRAT1 ZDHHC17 TTC3 PCYOX1 BBS12 TEX261 PCDHB3 NUDT10 CHSY3 STARD9 ZMAT3 CTNS RFLNB SBF2 GINS1 ZMYND11 MLLT3 XPC IGF2BP3 VEZF1 PARVA CADM1 CHGB ZMIZ1 TBPL1 B9D2 TPMT ELAVL4 HSPA12B AXIN2 NSDHL ERCC4 DPYD MTMR6 LINGO4 DZIP1 MCF2L LMO3 B3GNT2 RAB13 FXYD1 KRTAP9-1 UBTD2 SPARCL1 PHACTR4 TNFRSF1A THOC7 BCL2 SLC17A5 TRIB2 TMEM176A CALD1 STRIP1 EMID1 VIM IGDCC3 PPP1R16B PTH1R MEGF9 C12orf57 SELENON HEXD MITF BIN1 WDR54 ZNF260 METRN TIMP2 OTX1 LGALS7 PRSS12 DPP8 NT5M RFESD UBASH3B SLBP SOX9 MAN2B2 TMEM168 AMIGO1 RSPO3 EPHB2 CRABP1 HYAL2 LUZP2 PANX1 CASP6 WARS2 GRIA4 RPS6KA3 FOXL2 COPS3 VPS37D CADPS2 RNF157 ST8SIA4 CDC50A MYT1 HOXA5 FLRT3 GLB1L2 AKAP5 ANKRD13B ADAMTS12 CDH11 MTCP1 UBE2E1 FHOD3 LRCH3 NDUFB3 FOXG1 CYP39A1 OTUD7B SLC25A2 CADPS NUCB2 OAF FRZB SORBS2 ABCA3 HMGN2 CREB3L2 KCTD1 FBN2 LEMD2 TRPC4AP PARD6G HOXA4 STARD3 YWHAZ PCNP ORMDL3 CYTH3 CHODL RPL22 BMP1 PAFAH1B2 TBKBP1 SRR SRP9 NME2 STK32B HOXB2 DDX5 MARCKSL1 SOWAHC DHX57 PRPF40A RALA ELMOD2 RNFT2 GNPTG SLITRK6 SAMD8 RCBTB2 BLOC1S6 RFX4 SCAMP1 GPM6A KCNA5 CNTRL GRIA2 NCOA6 DYNC2I1 DEXI KIF26B PFDN5 ZMAT1 RPGR TNFAIP8 PHF14 RANBP6 CFAP20 WDR13 PBX4 RTL5 UBE2E2 DENND4A SEMA3F UNC5C AIDA HIPK2 FAM114A1 SLC2A12 POP4 IP6K2 GNG5 MTMR4 PTPRA NUDT11 SMO IL10RB DNAAF5 NDUFA1 SDCCAG8 RAB11FIP3 BARHL2 PSD2 GPR137 PRKRA PLCL2 FBXL16 HDAC7 EIF1B NKD1 SHH MOAP1 CTDSP2 TMED3 TESK1 LIMCH1 LRRC20 PPIL6 TMEM237 CDH2 WDR19 NOTCH3 LBH LRP3 SEC22C MSMO1 NHLRC2 CAPN6 INVS FIGN PACRG E2F5 CELSR1 TUBGCP2 INSR CASP2 RNF170 NME5 NOS1AP WSB1 GPC3 SGCE KIF1B PIGP EVI5L PIGY RNF24 TMED2 ZNF318 ACCS CCDC88A DOCK10 HMGB1 C1D RNF141 HOXA2 ELOVL5 HSPA12A LRRC4B SPAG4 DPM3 CHST2 CNIH4 PPP1R9B BOLA3 RAB40B ANTXR2 EXT2 MFAP2 RFK CCNJ ABAT PTBP2 DYNC1LI2 GREB1 GALNT2 PRKAG2 LOXL2 EDA LRP12 TERF2IP BICC1 GNG7 COL4A6 SEMA5B ST8SIA2 UBAC2 TCHP HSD17B7 COL2A1 IGFBP5 VEGFA LATS1 CAMK1G POU3F2 COQ2 SLC67A2 MAPKAPK2 SCD5 TMEM138 HACL2 TMUB2 PROK1 TMEM167A PRKG1 SMAD5 ADD3 GSTCD CD24 ATN1 STOM PSMD10 AKAP9 SYTL4 PSMB6 TUSC3 MRPL58 MTARC2 GPSM1 ATXN1 ERBB2 SOX10 CERK KCNA6 GDE1 KCNC1 H1-10 FAM135A NADSYN1 PAQR8 TBC1D9B SLC25A30 SCG3 NKAP POFUT3 GLI3 SH3PXD2B PNRC2 GDPD2 SERPINH1 PFKFB4 CMTM8 KCTD2 PARN NDFIP2 NDUFB11 FLNB SAMD14 PTPRD RPL27A TM9SF3 PTGR3 HIVEP1 DSTYK PCDHB7 PHF6 CXADR SLC25A23 MVB12B EFCAB7 HDAC10 NFXL1 NENF GAS1 PHLDB1 NEU1 TLCD5 HS6ST2 GPAT4 LPIN2 SDCBP VPS26B TMTC4 SAMD12 RECQL MAP3K14 RPL37A NAT9 DCK ACAT2 STRADB SLC25A11 ZBTB41 PTPDC1 MED22 GOLIM4 LRFN3 CROT NKAIN3 ALDH1A2 PHIP GPR137B GNAQ EFNB1 AMIGO2 HSD17B8 TUBE1 PLXND1 DNASE1L2 PTPN9 SIAH1 SLC25A51 RNF152 SHD ANTKMT MEF2C IGF2BP2 HOXA1 TGFBRAP1 RWDD1 SLC39A9 VPS8 BRDT ANP32A FAM171B COL11A1 WBP1 SLC39A11 FOXK2 FSTL5 HHIPL1 PREPL SETBP1 PPM1L UBE2L6 PPM1E LONRF2 FAM184A HGSNAT CCND2 MR1 FNDC4 SLC35C1 ATG12 ALG5 RCN1 RNF215 RHOBTB3 TRAPPC1 TRAM1L1 STX8 LZTR1 APPBP2 RHOJ NDN ANKRD42 ATP11C TXNDC16 FBXO45 EMILIN2 DYNC2LI1 YWHAE HPCAL1 RIPOR1 HSPA13 TMEM47 RBMS3 DPM1 ST3GAL5 CCDC32 HEPACAM2 PPP3CC PRDX4 PLPP4 LRRC23 RPS15 LRTM1 SFRP2 DBNDD2 PCDHB15 MAST4 KCTD7 ANKRD44 AGAP3 ZFP2 MAMDC4 NKIRAS2 IFT38 ZEB1 HSDL2 PTPRS B3GALNT1 LSP1 PARP8 VTI1A TCEAL1 ZC4H2 SLC25A21 LRRC36 GPC1 TMEM18 EGLN1 LCLAT1 FGFBP3 STX6 HSDL1 MYO5A ETS1 ROPN1L NRG1 OCRL EFNB3 MEX3B LPAR3 B4GALT7 SEC11A CDC16 EZH2 MSS51 IGFBP4 MATN2 NNAT AMIGO3 PCDH8 NUDT7 ACP1 PTPN1 CLK3 STX12 LMF1 UBE2R2 PWWP3B MACROH2A2 DPH3 ARHGAP29 ZFP30 SPTLC2 MAN2A2 FEZ1 EYA4 SMURF2 CRB2 DGKK HIP1 ZFAND1 OPA1 TMA7 SEC61A2 JAM3 CTSB ISCA1 UHMK1 DPYSL2 DKK1 LRRC42 SDF2 POU6F2 NXPE4 IRX2 RHOBTB1 RASL10B OLFML2B DTX4 KLHDC10 RGN BRD7 CENPK ZNF319 CMKLR1 FAM78B OTULINL TXNDC12 PLSCR3 DTNBP1 TRAFD1 ARF4 CPE PBXIP1 LRP1 JAZF1 KLHL1 MBP MAF ATG4C GPR137C BCL2L2 AQP4 SIX5 MCFD2 PTPRZ1 CCDC73 FADS1 MBD5 SLITRK1 TRIP11 NSMAF CUTC PRRG3 RBL1 C1GALT1C1 SLC25A27 CSTF2T SFI1 ANGPTL2 NFATC1 CAMLG ELK4 COG5 KCNMB4 MXD4 CGRRF1 YWHAB DMPK COMMD6 ZHX1 GOLM1 SLC45A3 ING4 PLCE1 PLEKHM2 CPSF6 PPP2R2B THAP12 MEIS1 TCTN3 TMEM9B TBC1D12 SH3BGRL SCCPDH USP25 OSBPL6 PRRG1 PAM CAMK2D DNAAF19 STOX2 IGFBPL1 LYRM4 SLC30A4 BIVM LYSMD4 PYGO1 NUDT2 ZC3H14 RASAL2 ASPH CLEC2L MEGF6 P3H3 VRK2 NCOA2 RNF144B PFN2 AFTPH HDDC3 NSMF MC3R ELMO2 SPDYA EXTL2 PDGFRA SLC9D1 RGMB KBTBD4 IL18 TTC23 PCDHB8 RNF166 TCF4 ITFG1 APLNR RAI2 TBC1D19 SPIN4 CNPY4 FARP1 TIA1 NUDT16 PODXL2 ARL2BP PCMT1 TSPAN13 ASCL1 GPRASP2 ENTPD7 REEP1 ARHGEF10 GSK3B HMGB3 TTBK2 EFR3B ARL4C GDPD5 ANO1 DYNLT3 SFMBT1 COPG2 ITM2C SERINC1 ZIC1 ICE2 FBF1 B2M SNX19 IQCB1 SDC3 BTBD1 XKR6 COP1 AKAP6 CARMIL3 ERBIN NAT14 HYCC1 RSPO2 NAT8 PRTG SLF2 ARFIP1 NRIP1 SOX5 TMEM177 FAM181B IRF2 TOP2B TTC39C TWSG1 ROBO3 ST3GAL6 MAP2K6 ZBTB10 RPAIN DCHS1 STX2 FSIP1 GMFB SEMA3C ARSG LIMD1 KIDINS220 EEF1A1 SPCS1 DICER1 YAF2 MDGA2 BMPR1A CBX8 ZBTB12 MTERF2 DBI PKDCC ACSL3 AGER ABCG4 KIF6 CCNY SMAD3 PCDHB6 CPD ZFP36L1 MRPS6 CUEDC1 AKT3 ADD2 GFPT1 MAB21L2 TM2D2 SOX21 SOX11 GALNT7 AGO4 LOXL3 CCDC50 ATOH8 AMOT RNF130 RWDD3 EID1 GRIK5 LHFPL2 ARL8B BEX2 STK3 AIF1L INPP5E PCDH7 SCOC BACE1 PRSS23 ESD MYL6 TRIM32 GALNT5 ITGB8 PPP1R12B CFL2 TNFRSF19 HSD17B4 PDLIM7 YOD1 UBE2D3 GNG12 NAGLU ST7 TRO MACROD2 NEBL CTNNBIP1 SLC25A53 IFT22 ZBTB22 COL23A1 HNRNPK RNF103 PHACTR2 COLEC12 ATP6V0E2 ST18 VAX1 STXBP4 TMEM60 FAHD2A BRSK2 CCDC57 USP40 CSNK2A2 DAP HNRNPA0 TNNC1 FZD9 PAX3 PIGW RING1 NIPBL LCMT1 ANKS6 EFNA5 PEG3 SLC22A15 CDC42SE2 UBE2E3 PSD3 NF1 RCAN1 WNT1 ADAMTS6 ZFAND3 LARGE1 LRRN3 GALNT13 GNB5 POPDC1 TBC1D14 SGSM1 KRIT1 RFX5 MED1 WAC BTF3L4 RAP2A LRRC8C AMZ2 TUBGCP3 SLC4A2 SLC25A24 TSPAN6 PIK3R3 COPZ2 NEFM COL5A1 LIPA TCF19 ANKFY1 IVNS1ABP PSMA1 GNAO1 NRDC RAB34 SRGAP3 ADCYAP1R1 MDH1 UQCC1 TSLIG3B TMEM167B UNC119B HNRNPH1 MSI2 PEX2 SMARCE1 LHX1 WNK4 PTS MYCL EIF5A2 TMCC2 CRABP2 SP8 PRRX1 ANKRD16 GSTO2 COL4A5 CDK4 NTNG1 FABP5 SNCAIP LEMD1 SLC25A14 CPAP NSD3 UQCRH ZBTB46 SMARCA2 GLO1 NEDD8 AOC2 SLC8A1 EYA2 UQCRC2 NTRK3 BOC MAEA STRA6 POSTN SC5D LINGO1 TXNDC5 ERLIN2 SCAND1 ZNRF3 SNX1 DNTTIP1 GRIP1 RAB9B DACH2 PXYLP1 CACNG4 ATG10 MOCS2 RASA3 COL12A1 ZHX2 MAPK8IP1 FUNDC2 NEGR1 MICU1 TMEM218 FAM20C LHX5 SNX6 CIBAR1 RHOU RNF13 DPYSL5 HES5 FEZF1 MKRN3 WNT6 SNRK OPN3 TTC28 VASH1 ITGB1BP1 EXOC7 TTC9 RUFY3 BHLHE22 SDC2 LSAMP MIER3 BNIP2 APCDD1 NUAK1 ANGPT1 ADGRA3 CACNA1G RSPRY1 VHL DCX ZEB2 MICU2 DUSP22 PKIG CIB2 ARID3A CNTN1 YPEL1 SLC35E4 DISP1 PCDHB5 SLC24A3 ARHGAP24 RHPN1 SYT1 EYA1 SAR1A SLC38A10 CD99L2 TRAPPC3 WNT9B DMRT2 ULK2 SYNPR HOXA3 BRD9 ADAM9 VAX2 EXTL3 STK36 SIRT2 ATXN7L1 GPR173 ARMCX3 RHOQ KCTD12 GNB1 ZFYVE19 CSNK1E ASNSD1 SLC27A4 H2BC21 KLHL9 BCHE UBE2I CEP170 SAT2 ME3 RAB36 ACAT1 EPS15 KIF3A RPRM NCBP2 CHD3 SCG2 WIPF1 PCBP4 PRKAR2B TCAF1 SAR1B SLU7 PRMT2 VDAC3 SCUBE1 MYLK SPATA17 GULP1 STAT5B MEIS2 AK3 SPOPL P4HA2 CCDC34 KRT10 USP3 MPPED1 PTP4A2 CBLB PROX2 ADAMTS10 MAPK8 GREM2 NDUFA9 TMEM14A METTL9 SPSB4 GPM6B MEST ACAA2 MAP3K3 NEDD9 GSPT1 SGPP1 NSD2 SCN2A KLHL5 PRKD1 ISCA2 ST7L ZMYM2 VSTM2B TXNDC15 DUSP18 KIF4A HEG1 TMEM121B LETMD1 CD47 SOX17 ATP6V1G1 ANKRD46 TMEM129 SNX33 TNRC6A LRRC46 B4GALT4 IKBKB PAK5 ZBTB5 TIMM22 SLC39A13 MLYCD LGR5 MFAP3 PIAS1 RGL1 ANKRD23 RXRA DHFR RBMX BCL7A PCDH18 KLHL3 KLHDC8B PRICKLE2 XPR1 DDAH2 RAB28 RSRC1 CALM2 SMUG1 GRIA3 CETN2 GFOD2 DCBLD2 THSD4 CSNK1G3 SCUBE2 TPM4 ADCK2 GGNBP2 PBX2 TSPAN12 KCNA1 CTBP1 VAMP7 DLG3 TMEM14C SEMA5A NFIA GLRB GNAI3 CCNI NRXN3 DNAJC1 GARIN5A EVL NEO1 HDAC2 MMD CREB3 TSC22D3 ASB3 CYLD MYCBPAP NUAK2 MASP1 GMDS EPS15L1 ADCY8 DMRTA1 IFT74 MORN1 SLC35G2 H1-0 GDAP1 ZMYM4 SERP1 SRP14 SOS2 CLDN10 TMEM141 CIZ1 PTX3 PJA2 SLC2A10 MYO5B WDR90 CXCR4 OLFM1 HOXB8 FAM168B UNC119 NR2F2 EMC2 FBXL2 SMAD1 TSPAN18 CDON ITIH5 EML1 CLDN12 APEH SOX6 PGLS RAB2A KLHL26 BET1 IFT81 CITED1 ZKSCAN3 ANO10 RNF19A PLPP6 UBXN4 TDRKH TM2D1 ANK1 ADAMTS7 SSR3 SMPD2 SERINC2 PRKCE SESN1 PKN1 RUFY1 ZSCAN21 FZD10 FLII PANK4 DRP2 GDF10 ADARB1 FUT8 UBE2J1 HDAC11 FAM171A1 DUSP23 LMO1 LLGL1 SMOC2 P3H2 HSPA4L SLC22A5 LRRC45 ENOX2 PCDHB12 GPR153 HNRNPR KCNQ4 VASH2 MAML2 PDE8B CREB1 RGS2 DENND5A HYI DCUN1D1 PIGX TMEM127 VPS37B OLFML3 TTLL7 NAP1L3 SVEP1 PPP1R3C PTPRM CALU DZIP1L THAP2 TMTC2 CMTM3 VPS26C IFNGR2 DPY19L4 NSUN6 ELOVL2 NALF2 BACH2 SFT2D3 GALNT18 B3GLCT MYH10 TMEM175 UBE2W HEATR6 SPATA1 ZNF496 SF3B1 SNX24 JPT1 ACTR1A SLC37A4 BBS7 FBXL7 FAM174A MDGA1 DMRTA2 EMC8 ZFYVE9 MEIS3 FBXW11 GPHN ACVR2A PIGN ADGRV1 GPSM2 KANK1 MAGED1 DCUN1D2 TNFAIP1 PKNOX2 SLC35A1 GDF11 DBN1 APC2 GPX8 MAML1 ZCCHC18 PSMC3IP GKAP1 PAQR4 NSG1 CLASP1 TTLL11 SMPD3 TMEM67 PAPPA SSBP1 SNTG2 LRIG1 CAPN2 GRINA ZFP41 TUG1 ZFAND4 PRKCA
Column: NIHMS408596-supplement-tables_1-8.xlsx-Supplementary_Table_1-Unnamed_4
Caption: an extended ES cell regulatory network (as detailed in Ref. 21 and updated in **Supplementary Table S1**)

Genes (28): GADD45A AK1 DDIT3 CKS1B CDKN1A CASP3 INHA MSH2 SFN CDKN1B DST APBB1 HUS1 MDM2 BRCA2 NOTCH2 CDKN2A RAD9A MAD2L1 PKD1 SESN2 PMP22 CHEK1 TSG101 SMC1A PPM1D CDK5RAP1 MACF1
Column: NIHMS408596-supplement-tables_1-8.xlsx-Supplementary_Table_1-Unnamed_5
Caption: an extended ES cell regulatory network (as detailed in Ref. 21 and updated in **Supplementary Table S1**)

Genes (28): SYCP3 PLCL2 FGF8 DAZL IFITM3 DMC1 FKBP6 PIK3R3 SPO11 MOV10L1 NODAL PRDM1 DPPA3 TDRKH SRY KIT ALPL STRA8 NANOS3 DDX4 PRDM14 ZP3 SOX3 AKT3 SMAD3 DND1 SOX17 DNMT1
Column: NIHMS408596-supplement-tables_1-8.xlsx-Supplementary_Table_1-Unnamed_6
Caption: an extended ES cell regulatory network (as detailed in Ref. 21 and updated in **Supplementary Table S1**)

Genes (107): MYB CPA2 SERTAD4 RAPGEF5 GDAP1L1 HES6 CREB3L1 FGF5 LSS SYT5 ENPP2 RASGRP4 SOX11 SLC43A2 PLEKHM1 SLC19A3 PRPH ABHD14B CRMP1 PTPN13 RAB15 SPRY1 TMEM205 IRF1 CDS1 CTSW PRSS8 CORO2A SRL PARP9 H1-6 SALL2 EMB PLEKHA5 SLC46A3 CTHRC1 TMEM184A FAH PDK1 PLEC FERMT1 CACNA1B ARRB1 PARP12 GRB7 USP44 MARCHF8 ACSL5 MAPKAPK3 LGALS3BP RAC3 FGD5 UNC5B IGDCC4 GBP5 RSAD2 LRRN1 SFRP2 TMEM154 SLC23A1 SEMA3C DDX4 TRIM56 DOC2A TTC21B ARL4A ARHGEF28 CDC50B KRAS PDLIM3 FZD7 ERAP1 DGKG SOAT1 APH1A SEC14L4 MMP2 RAB25 GLIPR2 HAS2 NFASC INO80E GSTT2 GBP2 TCFL5 ESRP1 CEMIP2 KIF21A DPYSL5 SLC40A1 PLXDC2 ALOX5 MAPK12 SERPINE2 JADE2 TMEM220 NEUROD1 GBP1 LIN28B OPTN SLC9A7 PXDN PSMB10 PLCG2 CLIP3 KCNK1 SLC26A5
Column: NIHMS408596-supplement-tables_1-8.xlsx-Supplementary_Table_1-Unnamed_7
Caption: an extended ES cell regulatory network (as detailed in Ref. 21 and updated in **Supplementary Table S1**)

Paper: PMC3507454 (part 2 of 2)
